Paper: PMC8057245
Gene lists read by software from the paper's tables and supplementary files (Rummagene). Names were converted to human gene symbols, whatever the organism studied; row order is not kept.

Column: ab26b7fc7423a8a675cf02aa.xlsx-Foglio1-Potential_CD147_activators
Caption: to investigate the role of this extracellular matrix metalloproteinase inducer (EMMPRIN) in COVID-19 (see **Supplemental Table S1**)
Genes (19): ABCG2, AKT1, EGF, EGFR, HIF1A, IGF1, IL18, IL6, MAPK1, MMP14, MMP2, MMP9, MYC, NFKB1, RAC1, STAT3, TGFB1, TNFSF11, VEGFA
